Paper: PMC4750068
Source: Rummagene, which extracts columns of genes from supplementary tables. Genes are given as human symbols even where the study used another organism, and not in the table's order.

Column: mmc3.xls-Sheet1-GO_term_of_turquoise_module
Caption: Differential expression analysis showed that 5,346 genes display significant difference in the two cultures (**Table S2**)  Table S2. The Gene List of GO Terms for Different Modules for NESCs Cultured in Media without Folic Acid or with 2.25 μM or 4.5 μM Folic AcidThe GO terms are related to Figure 7 and Figure S6
Genes (1851): AASDH, ABCA1, ABCC10, ABCF1, ABCF2, ABCG2, ABHD10, ABHD12, ABHD12B, ABHD14A, ABHD14B, ABHD4, ABHD6, ABRACL, ABTB1, ACAA2, ACACA, ACAD10, ACADM, ACBD6, ACO1, ACOT12, ACOT13, ACTA2, ACTR1B, ACVR1C, ACVR2B, ADA, ADAM11, ADAM12, ADAM33, ADAMTS14, ADAMTS19, ADAMTS6, ADAMTS9, ADAP1, ADAT3, ADCY1, ADCY9, ADD3, ADGRB1, ADGRB2, ADGRG2, ADGRG6, ADGRL1, ADGRL2, ADI1, ADPRHL1, ADSS1, AFAP1, AFAP1L1, AFAP1L2, AFF3, AGA, AGFG1, AGT, AGTR1, AHDC1, AIFM2, AIMP2, AJUBA, AK2, AK3, AKNA, AKT1, AKT3, ALCAM, ALG13, ALKBH5, ALMS1, ALOX15, ALPL, AMFR, AMN1, AMOT, AMOTL1, AMZ2, ANAPC1, ANAPC11, ANGEL1, ANK2, ANK3, ANKLE1, ANKLE2, ANKRD13B, ANKRD27, ANKRD50, ANKS3, ANTXR1, ANTXR2, ANXA1, ANXA5, AP1S2, AP3B2, AP4M1, AP5Z1, APBA1, APBB2, APCDD1, APLNR, APLP1, APLP2, APOBEC3C, APOBEC3D, APOE, APOL6, APRT, ARAP3, ARB2A, ARFGEF2, ARG2, ARHGAP11A, ARHGAP12, ARHGAP18, ARHGAP23, ARHGAP31, ARHGAP45, ARHGEF17, ARHGEF3, ARHGEF39, ARID3B, ARID5B, ARL4A, ARL4C, ARL6IP1, ARPP21, ARRDC3, ARRDC4, ARV1, ASAH1, ASIC1, ASNS, ASPM, ASPSCR1, ASTN1, ATAD2, ATF4, ATF5, ATG16L1, ATL1, ATP1A2, ATP1B1, ATP1B3, ATP23, ATP2B1, ATP6V0A2, ATP6V0C, ATP6V1B1, ATP6V1E1, ATP6V1G1, ATRAID, ATRNL1, ATXN3, AURKA, AXIN2, B3GNT2, B4GALT1, B4GALT5, B4GALT6, B4GALT7, BAALC, BABAM2, BACC1, BACE2, BACH2, BAG1, BAMBI, BAZ2B, BCAP31, BCHE, BCKDHB, BCL2L1, BCL7B, BDNF, BEX2, BICDL1, BICDL2, BIN1, BIRC5, BIRC7, BLVRB, BMP4, BMPR1B, BNC2, BNIP3L, BOC, BRD7, BRINP2, BRWD3, BTBD2, BTG1, BUB1, BUB1B, BYSL, BZW1, C1QL1, C1QTNF4, C2CD5, C3orf52, CA11, CA14, CA2, CA8, CABLES1, CABP1, CACHD1, CADM1, CALCOCO2, CALY, CAMKMT, CAMSAP3, CAND2, CANX, CARD10, CARMIL2, CASKIN1, CASZ1, CAT, CBR1, CCDC107, CCDC138, CCDC167, CCDC3, CCDC34, CCDC50, CCDC80, CCDC86, CCDC88A, CCDC92, CCHCR1, CCL24, CCN2, CCNB1, CCNB1IP1, CCNB2, CCND1, CCND3, CCNG2, CCNI, CCNJ, CCNJL, CCNL2, CD109, CD151, CD200, CD248, CD320, CD3G, CD4, CD82, CD9, CDC20, CDC42EP3, CDC42EP4, CDCA3, CDCA5, CDCA7, CDCA7L, CDCA8, CDH11, CDH13, CDH20, CDH3, CDH7, CDH8, CDK16, CDK19, CDK3, CDK5RAP2, CDK5RAP3, CDKN1B, CDKN2C, CDX1, CEBPB, CEBPD, CELF4, CELSR2, CEMIP2, CENPC, CENPE, CENPF, CENPI, CENPW, CEP192, CEP55, CEP70, CEP85, CERCAM, CERK, CERS5, CETN3, CGNL1, CHCHD6, CHD7, CHEK2, CHL1, CHMP2A, CHPF, CHRDL1, CHRNA4, CHRNB2, CHST2, CHUK, CIB2, CILP2, CIPC, CIRBP, CIT, CITED1, CKAP2L, CKAP5, CKB, CKS2, CLCN6, CLDN1, CLGN, CLIP3, CLK4, CLPB, CLPTM1L, CLSTN2, CLTCL1, CMBL, CMIP, CNDP2, CNIH2, CNKSR2, CNN3, CNPY1, CNPY2, CNTRL, CNTROB, COBLL1, COL11A1, COL11A2, COL13A1, COL16A1, COL18A1, COL27A1, COL3A1, COL4A6, COL6A2, COL6A3, COL9A2, COLEC12, COMP, COPZ2, COQ8A, COTL1, CPA5, CPEB2, CPNE1, CPNE8, CPT1B, CPT2, CPXM1, CRABP2, CRB1, CREB3L2, CRELD1, CRELD2, CRIP1, CRIP2, CRLF1, CRLS1, CRMP1, CROCC, CRYL1, CSPG5, CST3, CTF1, CTNNA1, CTNND2, CTRL, CTSB, CTTN, CTU2, CWF19L1, CXADR, CXXC4, CXXC5, CYB5R3, CYP1B1, CYP27B1, CYTL1, DAB1, DACT1, DAD1, DAPK3, DARS1, DAZAP1, DBF4, DBF4B, DBNDD2, DCC, DDAH1, DDAH2, DDHD1, DDOST, DDT, DDX21, DDX49, DDX52, DECR1, DENND5A, DEPDC1, DEPDC1B, DERA, DGKA, DHRS7, DHX37, DIRAS2, DKK1, DKK4, DLAT, DLG4, DLG5, DLGAP5, DLX5, DMD, DMKN, DMTN, DNAAF1, DNAJA1, DNAJB9, DNAJC10, DNASE1L1, DNASE2, DNM1, DNM3, DOT1L, DPEP1, DPH2, DPH6, DPM3, DPY19L3, DPYD, DPYSL2, DRC10, DSP, DTNA, DUSP5, DYM, DYNC1I1, E2F2, ECEL1, ECH1, ECM1, ECT2, EDAR, EDIL3, EDNRA, EDNRB, EEF1B2, EFEMP1, EFNA4, EFNB3, EFS, EGFLAM, EGLN1, EGR2, EGR3, EHD3, EHD4, EIF2D, EIF4G1, ELAC1, ELAC2, ELFN1, ELP4, EMB, EMD, EME1, EMID1, EMILIN2, EML2, EMX2, EN1, EN2, ENDOD1, ENDOU, ENOX1, ENOX2, ENPP2, ENTPD7, ENTREP2, EOMES, EPB41L3, EPB41L4A, EPCAM, EPDR1, EPHA2, EPHA7, EPHB1, EPHB3, EPHB4, EPHB6, EPHX2, EPS15, EPS8, EPS8L1, ERBB3, ERCC1, ERCC6L, ERVMER34-1, ESCO2, ESD, ESPL1, ESYT3, ETFB, ETNK2, EVX1, EXT1, EYA1, EYA4, EZH2, FADD, FADS2, FAF1, FAH, FAHD2B, FAM110B, FAM13B, FAM149B1, FAM162A, FAM167A, FAM171B, FAM174C, FAM181A, FAM20C, FAM216A, FAM234B, FAM241B, FAM3C, FAM89A, FAM89B, FANCE, FANCF, FANCM, FASTK, FAT3, FBLIM1, FBN3, FBXL20, FBXL6, FBXO31, FCGR3A, FCSK, FDFT1, FDPS, FDX1, FDXR, FECH, FERMT1, FEZ1, FGF17, FGF18, FGF19, FGF3, FGF8, FGFR3, FGR, FHIP1A, FHL1, FHOD3, FILIP1, FILIP1L, FKBP3, FKBP4, FLNC, FLRT3, FLT3LG, FNDC3A, FNDC5, FOSL1, FOSL2, FOXA1, FOXM1, FOXN2, FOXN3, FOXP4, FPGT, FRAS1, FREM2, FRMD4A, FRMD5, FRZB, FST, FSTL5, FTH1, FTSJ3, FUT1, FXYD6, FZD10, FZD2, FZD3, FZD7, G2E3, G6PC3, GAA, GABBR2, GABRA2, GALNT18, GALNT5, GAMT, GAR1, GAREM1, GAREM2, GAS2L3, GATA6, GATM, GCNA, GDNF, GDPD5, GEM, GFRA2, GGT7, GINS2, GJD3, GKAP1, GLB1L2, GLB1L3, GLCE, GLI3, GLO1, GLT1D1, GMDS, GMPPA, GMPS, GNAI1, GNB2, GNPAT, GNS, GOLGA1, GOLM1, GOLT1B, GPBAR1, GPC4, GPI, GPM6B, GPR153, GPR155, GPSM1, GRB14, GREB1, GREM1, GRIA1, GRIA2, GRIK1, GRIN3A, GRIP1, GRIP2, GRM3, GRM7, GRN, GSE1, GSN, GSTCD, GTF2H5, GTPBP4, GTPBP6, GTSE1, GUCY1A2, GXYLT1, GXYLT2, H1-0, H1-10, H2AC6, H2AZ2, H2BC12, H3C1, H4C12, H6PD, HABP4, HACE1, HAS3, HAUS7, HBP1, HDAC3, HDAC6, HDAC8, HDHD3, HECA, HEMK1, HES7, HEXIM1, HEY2, HIBADH, HIGD2A, HIP1, HIRIP3, HIVEP2, HJURP, HK1, HM13, HMCN1, HMGCS1, HMGN1, HMMR, HMOX1, HNRNPL, HOMER2, HOXB4, HOXC4, HPRT1, HRH2, HSD17B8, HSDL1, HSPA8, HSPB1, HSPH1, HTRA1, HUNK, HYLS1, HYOU1, ID1, ID2, ID4, IFI27L2, IFI30, IFI35, IFRD1, IFT172, IFT25, IFT80, IGDCC4, IGF2BP1, IGF2BP2, IGF2BP3, IGFBP2, IGFBP5, IGFBP7, IGLON5, IGSF11, IGSF3, IKBKE, IL1R1, IL23A, IL6R, ILDR2, IMPDH1, INA, INCENP, ING5, INPP1, INPP4A, INPP5D, INTS13, IPO4, IQGAP2, IQGAP3, ISCA2, ISM1, ISM2, ITGA3, ITGA7, ITGA8, ITGA9, ITGB1, ITGB1BP1, ITGB3BP, ITM2C, ITPR1, ITPR2, ITPRID2, IVNS1ABP, JADE3, JAG2, JOSD2, KANK1, KAT2B, KCNA2, KCND2, KCNH4, KCNH7, KCNIP2, KCNJ10, KCNN3, KCTD18, KCTD9, KDELR3, KDM4B, KHK, KIAA0586, KIF14, KIF18A, KIF1A, KIF1B, KIF1C, KIF20B, KIF23, KIF7, KIFC1, KIRREL3, KIT, KITLG, KLC2, KLF10, KLF11, KLF12, KLF6, KLHL13, KLHL14, KLHL18, KLHL29, KLHL4, KLHL5, KLHL8, KMT2C, KMT2D, KNL1, KNSTRN, KNTC1, KPNA2, KPTN, KREMEN2, LAMB1, LAMC1, LAMP1, LAMP2, LAMP5, LAMTOR2, LANCL2, LAPTM4A, LARGE1, LARGE2, LAYN, LBX1, LCA5, LCORL, LDB2, LDHA, LDLRAD3, LEF1, LGI1, LGI2, LGMN, LGR4, LGR5, LHX1, LIG3, LIMCH1, LINGO1, LIPA, LITAF, LIX1, LIX1L, LMAN1, LMNB1, LMO2, LMO3, LMO7, LMX1B, LNP1, LNPEP, LONP2, LONRF3, LOXL1, LOXL2, LOXL3, LPAR1, LPAR6, LRATD1, LRFN1, LRFN2, LRIG3, LRP4, LRPAP1, LRRC4, LRRC45, LRRC4B, LRRC4C, LRRN1, LRRTM1, LSG1, LSM4, LSM5, LSM6, LSR, LY6E, LYL1, LYN, LYPD1, LYPD6B, LYPLA2, LYPLAL1, M6PR, MACROD1, MAD2L1, MAD2L2, MAFB, MAFG, MAGED1, MAGEF1, MAGI1, MAL2, MAN2A1, MANEA, MAOB, MAP2, MAP2K1, MAP2K5, MAP7, MAP7D3, MAP9, MAPK10, MAPK12, MAPK3, MAPKAPK3, MAPRE2, MARCKS, MAX, MBD2, MCC, MCL1, MCM2, MCOLN3, MDC1, MDFI, ME2, MEIOB, MEIS1, MEIS2, MEIS3, MELK, MEOX1, MERTK, METTL15, METTL18, METTL3, MFSD12, MFSD6, MGAT4B, MGMT, MIEF1, MIF, MIMS2, MINAR1, MIPOL1, MIXL1, MLF1, MLH1, MLXIPL, MMAA, MMP11, MMP14, MMP15, MMP2, MMP25, MMRN1, MND1, MOB3B, MORN3, MPHOSPH8, MPND, MPP1, MPRIP, MPZ, MR1, MRC2, MROH6, MRPL13, MRPL2, MRPL23, MRPL36, MRPL55, MRPS14, MSL1, MSN, MSX1, MSX2, MT-ND5, MTA2, MTCL1, MTMR1, MTSS2, MTUS2, MUS81, MXD3, MXRA7, MYADM, MYBBP1A, MYC, MYEF2, MYL12A, MYL6B, MYLIP, MYO10, MYO18A, MYO1B, MYO5C, MYOM1, MYRF, MZF1, MZT1, MZT2B, NAA30, NAA38, NAALADL1, NADK2, NALCN, NALF1, NANOS1, NAP1L2, NAP1L3, NAV2, NBEAL1, NBR1, NCAM1, NCAPD2, NCAPG, NCAPG2, NCKAP5L, NCKIPSD, NDC80, NDE1, NDFIP2, NDN, NDP, NDST4, NDUFA7, NDUFA8, NDUFAF2, NDUFB10, NDUFS4, NDUFS7, NECAB2, NECTIN1, NEFL, NEFM, NEIL2, NEK2, NEK3, NELFCD, NELL2, NEMP1, NENF, NES, NET1, NETO2, NEU3, NEURL1, NFASC, NFATC4, NFE2L2, NFE2L3, NFIA, NFU1, NFYB, NGB, NGEF, NHSL2, NIN, NIPBL, NIPSNAP2, NKAIN3, NKAIN4, NKAP, NKD1, NKD2, NKX6-1, NLGN1, NLN, NMNAT2, NMRAL1, NNT, NOB1, NOD2, NOL6, NOP14, NOP16, NOP2, NOTCH1, NOTUM, NPAS2, NPB, NPC1, NPC2, NPM3, NPRL2, NPRL3, NR2F1, NR2F2, NR2F6, NRIP1, NRM, NRP1, NRP2, NRXN1, NSG1, NSL1, NSMCE1, NSUN2, NT5DC2, NTNG2, NTRK1, NUBP2, NUCKS1, NUDT1, NUDT10, NUDT12, NUDT14, NUDT2, NUDT4, NUP37, NUP50, NUSAP1, NXF1, OAZ2, OIP5, OLFM1, OLFM3, OLFML3, OPN3, OPRD1, OPRK1, OR2H2, OSGEPL1, OTULINL, OTX1, OXCT1, P2RX4, P4HA2, PABIR2, PABPC1L, PACS1, PAM, PAN2, PANK1, PANX1, PAPPA, PAPSS2, PAQR4, PAQR7, PARVB, PAX2, PAX6, PAX7, PBK, PBLD, PBX3, PCDH15, PCDH7, PCDH9, PCDHA9, PCGF5, PCK2, PCLO, PCSK5, PCSK7, PCYOX1L, PDCD1, PDCD11, PDE4D, PDE6D, PDGFA, PDGFC, PDGFD, PDGFRA, PDK1, PDLIM3, PDLIM5, PDLIM7, PDP1, PDZD2, PEG3, PENK, PER1, PERP, PFKL, PFKM, PFN2, PGAP3, PGAP6, PGD, PGK1, PGM5, PGRMC1, PHC3, PHF21A, PHF23, PHF7, PHIP, PHKB, PHLDA1, PHOX2A, PHTF2, PIF1, PIK3IP1, PIK3R1, PIP4K2A, PIP4K2C, PIP5K1B, PITPNM1, PIWIL1, PIWIL4, PJA2, PKD2L1, PKDCC, PKNOX2, PKP2, PKP4, PLA1A, PLA2G6, PLAC9, PLAG1, PLAT, PLCB3, PLCD1, PLCG2, PLCH1, PLEKHA1, PLEKHA4, PLEKHA7, PLEKHF1, PLEKHG3, PLEKHH1, PLK1, PLOD2, PLP1, PLPP4, PLPP5, PLPPR1, PLPPR5, PLSCR1, PLTP, PLXNA1, PLXNC1, PLXND1, PMAIP1, PMFBP1, PMVK, PNPO, POFUT3, POGLUT3, POLA1, POLA2, POLK, POLR1G, POLR2G, POLR3E, POMT2, POT1, POU2F1, PPDPF, PPFIBP2, PPIB, PPIC, PPM1H, PPM1J, PPP1R15A, PPP2R1B, PPP2R5C, PPP3CA, PPP4R4, PPRC1, PPT2, PRC1, PRCP, PRDM1, PRDX4, PREPL, PRICKLE1, PRICKLE2, PRKAB2, PRKAG1, PRKAR2A, PRKCG, PRMT8, PRNP, PRPF40B, PRPSAP1, PRR11, PRRT2, PRTG, PRXL2A, PSAT1, PSD, PSEN2, PSIP1, PSMD10, PSME1, PTAR1, PTBP2, PTGIS, PTPDC1, PTPN23, PTPN9, PTPRF, PTPRM, PTRH2, PTTG1, PTX3, PUS1, PWWP3B, PYGL, QKI, QPRT, R3HDM2, RAB11FIP1, RAB13, RAB20, RAB24, RAB3C, RAB5C, RABEPK, RABIF, RACGAP1, RAD21, RAD54B, RANBP17, RANGAP1, RAPGEF3, RAPGEF4, RAPGEF5, RARA, RASGEF1C, RASL11A, RASL11B, RBM19, RBP1, RBP4, RBPJ, RCAN2, RCN3, RCSD1, RECQL4, RECQL5, REEP4, REEP5, REX1BD, RFTN2, RFX2, RFX4, RGL1, RGS10, RGS3, RGS4, RGS5, RGS9BP, RHBDD2, RHBDF2, RHNO1, RHOU, RIMBP2, RLBP1, RMDN2, RMI1, RND1, RND2, RNF113A, RNF130, RNF182, RNF25, RNF26, RNF43, RNPEP, ROBO2, ROBO4, RPA3, RPAP1, RPS6KA4, RRAGC, RRAS, RRM1, RRP9, RRS1, RSPO2, RSPO3, RSRC1, RSRP1, RTCA, RTN3, RTN4, RTN4IP1, RUVBL1, RXRB, S100A11, S100A3, S100PBP, S1PR1, S1PR3, SAAL1, SACK1H, SACS, SALL1, SAMD14, SAMD15, SAMD5, SARM1, SAT1, SATB1, SCAPER, SCARB1, SCD, SCG5, SCN8A, SCO1, SCRN2, SCTR, SCUBE2, SCUBE3, SDC2, SDC3, SDR16C5, SEC22C, SEC61A1, SECISBP2, SEL1L3, SELENON, SELENOS, SEMA3A, SEMA3C, SEMA3D, SEMA3F, SEMA4A, SEMA4G, SEMA6D, SEMA7A, SERPINE2, SERPINF1, SERPINI1, SERTAD4, SETD5, SETX, SEZ6L, SFRP2, SGCE, SGK1, SGO1, SGPP2, SGTB, SH3D19, SH3KBP1, SH3RF1, SHANK1, SHANK3, SHB, SHROOM3, SIK2, SIPA1L1, SIRAL1, SIRT5, SIRT7, SIT1, SIVA1, SLC10A7, SLC11A2, SLC12A2, SLC12A7, SLC16A2, SLC16A4, SLC16A9, SLC1A3, SLC1A4, SLC20A1, SLC20A2, SLC22A5, SLC24A5, SLC25A10, SLC25A11, SLC25A22, SLC25A37, SLC25A38, SLC2A11, SLC2A4, SLC2A4RG, SLC2A8, SLC30A1, SLC32A1, SLC34A2, SLC35B1, SLC35E2B, SLC37A4, SLC38A11, SLC38A12, SLC38A5, SLC38A7, SLC39A4, SLC3A2, SLC44A2, SLC4A10, SLC4A8, SLC50A1, SLC52A2, SLC66A3, SLC6A12, SLC6A16, SLC6A7, SLC7A1, SLC7A11, SLC7A5, SLC7A6, SLC7A7, SLC7A8, SLC8A1, SLF1, SLIT1, SLITRK5, SMAGP, SMARCAL1, SMC4, SMG5, SMIM11, SMIM2, SMOC1, SMPDL3A, SMS, SNAPIN, SNRPA, SNX1, SNX10, SOCS1, SOCS2, SOCS3, SORBS1, SOX18, SOX2, SOX21, SOX6, SOX9, SP3, SP4, SP5, SP6, SPAG5, SPAG6, SPATA2L, SPATA6, SPC25, SPHK1, SPHKAP, SPI1, SPINT2, SPIRE1, SPNS2, SPOCK1, SPON2, SPRED3, SPRY1, SPRY4, SPTBN1, SPTBN2, SQSTM1, SRC, SREBF2, SRGAP3, SRM, SRPRA, SRPX, SRR, SSBP2, SSBP3, SSR1, SSRP1, SSUH2, ST3GAL6, ST6GALNAC5, ST8SIA1, ST8SIA4, STAC2, STARD10, STARD3, STARD8, STAT1, STIM1, STK17A, STK32C, STK36, STMN1, STMN2, STN1, STON2, STOX1, STOX2, STPG3, STRIP1, STX3, STXBP1, SUGCT, SULF1, SUMF2, SUN2, SUPV3L1, SUSD1, SUSD6, SV2A, SVBP, SVIL, SYNGAP1, SYNGR4, SYNPO2, SYT17, SYT2, SYT6, SYTL2, TACC3, TAF5L, TAGLN, TAGLN3, TANC2, TARBP2, TARS1, TAX1BP3, TBC1D2B, TBC1D31, TBC1D4, TBC1D5, TBCC, TBCCD1, TBX2, TBX4, TBXT, TCAP, TCEA1, TCEANC, TCEANC2, TCF12, TCF19, TCF7, TCF7L1, TCN2, TEAD3, TEAD4, TENM2, TES, TFAP2B, TFB2M, TGIF2, THBS2, THBS3, THNSL1, THRA, THSD7A, THTPA, THY1, TIAM1, TIGD6, TJP2, TKT, TLE1, TLE3, TLE5, TLL2, TLN2, TMC5, TMC7, TMEFF2, TMEM106B, TMEM106C, TMEM117, TMEM132C, TMEM150A, TMEM161A, TMEM165, TMEM181, TMEM187, TMEM209, TMEM248, TMEM42, TMEM59L, TMEM60, TMEM62, TMEM65, TMEM67, TMIE, TMOD3, TMSB10, TMSB15A, TMSB4X, TNFRSF12A, TNFRSF18, TNFRSF19, TNFRSF1B, TNFRSF21, TNFSF11, TNFSF9, TNIP1, TNNT2, TOP2A, TOX, TOX3, TP53INP2, TPBG, TPM3, TPRN, TPST2, TPX2, TRABD2A, TRAIP, TRAPPC3, TRERF1, TRIB1, TRIM13, TRIM2, TRIM59, TRIM8, TRIM9, TRMT1L, TRMT6, TRPC3, TRPS1, TRPT1, TSC22D3, TSHZ1, TSHZ2, TSLIG3B, TSPAN14, TSPAN15, TSPAN2, TSPAN3, TSPAN5, TSPAN7, TTBK2, TTC28, TTC29, TTC9, TTK, TTL, TTLL12, TTYH1, TUB, TUBA1B, TUBB4B, TUBGCP3, TUSC3, TXNIP, TXNRD1, UACA, UBALD1, UBD, UBE2S, UBR5, UFL1, UFSP2, UGGT1, UNC119, UNC13B, URB2, URM1, UROS, USP28, USP36, UST, UTP14A, UTP15, UTP4, UTRN, UXS1, VAMP4, VAMP5, VAMP8, VANGL2, VASN, VCAN, VEGFB, VEGFD, VENTX, VEPH1, VGF, VGLL4, VIPAS39, VPS18, VPS54, VPS8, VSIG10L, VSTM2L, VWA1, WARS2, WBP11, WDHD1, WDR35, WDR44, WDR46, WDR54, WDR6, WDR77, WDR86, WIF1, WNT11, WNT2B, WNT4, WNT6, WRAP53, XKR7, XPNPEP1, XPNPEP3, XPO1, XPOT, XRCC2, XYLT2, YARS1, YRDC, YWHAZ, ZAP70, ZBTB16, ZBTB2, ZBTB38, ZBTB46, ZBTB9, ZC3H12C, ZC3H6, ZCCHC12, ZCCHC2, ZCRB1, ZDHHC14, ZDHHC23, ZDHHC24, ZDHHC9, ZEB1, ZEB2, ZFAND5, ZFP30, ZFP36L2, ZFYVE26, ZFYVE27, ZHX2, ZIC1, ZIC2, ZIC3, ZIC4, ZMAT5, ZMPSTE24, ZMYM1, ZMYM3, ZMYND12, ZMYND8, ZNF146, ZNF16, ZNF202, ZNF217, ZNF280C, ZNF292, ZNF318, ZNF334, ZNF385C, ZNF503, ZNF516, ZNF518B, ZNF589, ZNF625, ZNF682, ZNF703, ZNF711, ZNF76, ZNF775, ZNF83, ZNRF3, ZPR1, ZRANB2, ZSCAN18
